Gene lists read by software from the paper's tables and supplementary files (Rummagene). Names were converted to human gene symbols, whatever the organism studied; row order is not kept.

Genes (6): RDH5, HSD17B12, AKR1C3, HSD17B7, HSD17B1, HSD17B3
Column: ijms-23-15555.nxml--HSD17B_Subtype
Caption: compare the amino acid sequence of mouse HSD17B3 with other reductive mouse HSD17B enzymes (**Table 2**)  Amino acid sequence homology of mouse HSD17B3 with other mouse HSD17B enzymesHSD17B1HSD17B5(Mouse AKR1C6)HSD17B7HSD17B9(Mouse HSD17B6)HSD17B12

Genes (5): HSD17B7, HSD17B1, AKR1C3, RDH5, HSD17B12
Column: ijms-23-15555.nxml--Mouse_HSD17B

Paper: PMC9779265
